Paper: PMC13627274
Gene lists read by software from the paper's tables and supplementary files (Rummagene). Names were converted to human gene symbols, whatever the organism studied; row order is not kept.

Column: 125_2026_6821_MOESM1_ESM.pdf-38-name
Genes (10): NPHS2 NPHS1 VEGFA GPX4 CLIC5 WT1 MAPK14 SLC7A11 LMX1B PODXL
